Source: Rummagene, which extracts columns of genes from supplementary tables. Genes are given as human symbols even where the study used another organism, and not in the table's order.

Genes (9): TLR1, TLR2, TLR3, TLR4, TLR5, TLR6, TLR7, TLR8, TLR9
Column: fimmu-10-01000.nxml--Toll-like_receptors
Caption: microglia often, are also produced in astrocytes and neurons in response to bacterial LPS (**Table 2**)  Expression of different Toll-like receptors in the nervous systemTLR1TLR2TLR3TLR4TLR5TLR6TLR7TLR8TLR9

Paper: PMC6522942
